Paper: PMC10690994
Source: Rummagene, which extracts columns of genes from supplementary tables. Genes are given as human symbols even where the study used another organism, and not in the table's order.

Column: 12920_2023_Article_1720.nxml--Name; 12920_2023_Article_1720.nxml--Ensembl; 12920_2023_1720_MOESM1_ESM.xlsx-GSE26942-Gene_symbol_1; 12920_2023_1720_MOESM1_ESM.xlsx-GSE54129-Gene_Symbol_1
Caption: construct a PPI network utilizing the STRING database and Cytoscape. The obtained network with 1**5**  Top 10 hub genes in network Ranked by Degree methodENSG00000108821ENSG00000164692ENSG00000102265ENSG00000118785ENSG00000204262ENSG00000186340ENSG00000187498ENSG00000184956ENSG00000169429ENSG00000182492
Genes (10): MUC6, COL1A2, SPP1, TIMP1, COL5A2, COL4A1, COL1A1, BGN, THBS2, CXCL8

Column: 12920_2023_1720_MOESM1_ESM.xlsx-GSE26942-Gene_symbol
Caption: Supplementary Material 1
Genes (333): VSIG2, UPP1, JCHAIN, CDK11A, PKDCC, CLDN1, SLC28A2, ANKRD22, TFF3, CPA2, LEPR, GPRC5C, TNFSF11, AKR1B15, MSLN, SCNN1G, INSIG1, RAB11FIP2, IRX3, TRIM15, PMEPA1, GKN2, COL9A2, FOXQ1, CXCL17, SCNN1A, FGA, FBP2, DNER, GCNT1, CHRM3, CAMK2N1, EIF1AY, RAP1GAP, ITGA5, GSTA2, RNASE1, CA9, SPINK1, MMP3, PLLP, SLC25A4, NPY, TMT1A, PTGER3, AHNAK2, ADAM28, REG3A, DSC2, MMP24, LIFR, ST6GALNAC1, LCN2, BGN, CDA, FAM3D, PIK3C2G, RAP1GAP2, ADH1A, COL10A1, MT1H, ELAPOR1, TESC, OSBPL7, KRT20, GCNT2, CYP3A5, GPT2, REG1A, CLCNKA, CDH17, HLA-DRB1, PRRX1, KLK6, FA2H, COL1A2, ALDH3A1, DRD5, HDC, MAL, GATA5, CLIC6, SLC26A9, AKR7A3, COL1A1, CAPN8, LRIG1, SMIM24, MT1G, PGC, SERPINB5, RPS4Y1, SCGB2A1, KRT17, ENTREP1, KIT, CTSL, SLC44A4, PLPP3, SLC9A2, C6orf58, CA2, ISG15, ANXA2, SORD, CAMK1G, CXCL14, ADH7, TBCB, CKB, UGT2B17, LGALS1, TMPRSS2, MYRF, CELA3A, FAP, THBS4, RPS4Y2, MT1E, CLRN3, RAB27B, UBE2I, LIPF, ALCAM, CKM, FNDC1, RAB26, AKR1B10, COL4A1, CCDC121, CDH2, IGFBP2, PTGR1, TNFRSF17, PGA4, EPN3, GKN1, CAPN9, EFNA2, AADAC, S100P, PTGS2, ADHFE1, GC, GSTA1, PPP1R1B, BCAS1, ETNPPL, HOXB7, MUC6, REP15, IFIT3, SERPINA5, SLC7A8, HOXA10, FBXL13, C1orf116, GPER1, SLC60A1, NTN4, RPRM, TMEM171, YME1L1, CST1, FUT9, PDGFD, AKR1C4, SPINK4, DAZAP1, FOXA2, PI3, THBS2, SFRP4, CXCL8, TFF1, SULT2A1, MZB1, HPN, ARL14, KRT7, ECHDC3, CTSE, ESRRG, CCKBR, SST, DUOX1, COL18A1, RNASE4, KCNJ16, CD79A, TENT5C, SOSTDC1, SPTSSB, CGNL1, FOXC1, COL8A1, CHRD, PIGR, AKR1C3, MYRIP, CALD1, KCNJ13, CYSTM1, COL5A2, IFI6, CYP2C18, PLA2G2A, PSCA, P2RX6, HPGD, SMIM11, TIMP1, SOX21, COL6A3, HBB, ALDH1A1, CEACAM5, TFF2, RBM47, PROM2, POU2AF1, SORBS2, SERPINE2, NKX3-2, CEACAM6, POSTN, SULF1, SCNN1B, SLC2A12, NKX6-2, APOBEC2, KCNE2, CKMT2, CTHRC1, APLP1, DNHD1, KLF4, FCGBP, KLK11, SH3GL2, DEPP1, REG4, UNC5CL, HEPH, RARRES1, APOC1, CLDN7, PHF13, MMP11, LAMC2, DGKD, PGA5, ATP4B, RASSF6, TUBB3, CHIA, TNFRSF12A, MRGPRD, ADTRP, CEMIP, PLAAT2, PTGDR2, THY1, NBPF9, ADH1C, LYPD6B, FAM3B, CHGA, CMTM4, CLDN3, MAOA, DEFA5, TMEM158, GHRL, MT1M, AGR2, SPP1, ALDH6A1, SLC9A4, GGT6, ALDOB, CDX1, MT1F, NFE2L2, IL32, HABP2, PGA3, ORM2, AKR1C2, RGMB, XYLT2, SERPINE1, MUC17, HLA-DRB5, TCN1, C9orf152, MUCL3, FOXA1, ZNF385B, ADA, CLDN18, ATP4A, MUC1, CYP4X1, DAP3, PLCXD3, BPIFB1, IRX2, SLC12A2, TMED6, ATP1B1, ARPC1B, AQP4, CAPN13, HAS3, HMGCS2, CYP2S1, HBA2, TRIM50, NQO1, REC8, VSIG1, PDIA2, KRT6B, PRDM16, ANXA10, SULT1C2, SPDEF, ARSD, HEYL, CDK12, TRNP1, CDH3

Column: 12920_2023_1720_MOESM1_ESM.xlsx-overlapping_genes-elements
Caption: Supplementary Material 1
Genes (200): FOXA2, S100P, PTGR1, COL5A2, CDH3, PDIA2, PRRX1, TNFRSF17, NTN4, CA9, ALDH1A1, FUT9, CCKBR, HOXA10, SCNN1A, REG1A, VSIG1, GKN1, FOXC1, ADH1C, TCN1, COL4A1, SLC7A8, APOC1, KRT6B, IL32, MYRF, CEMIP, GSTA1, PMEPA1, CTSE, ADAM28, TIMP1, PIK3C2G, KCNJ16, RARRES1, HPGD, PSCA, MUC1, AKR1C4, OSBPL7, TMEM158, CXCL17, MMP11, CST1, ALDOB, PLLP, CTHRC1, REG3A, FBXL13, GATA5, TFF1, TMED6, TMEM171, GCNT2, CAPN13, KRT20, CAPN8, GGT6, AADAC, ANKRD22, CHGA, CYSTM1, CALD1, FA2H, NQO1, SCNN1G, FNDC1, KCNE2, IRX3, GPRC5C, PIGR, MAOA, LGALS1, SLC12A2, PPP1R1B, ENTREP1, CXCL14, MUCL3, MUC6, CPA2, PROM2, GPT2, CLDN18, GKN2, DGKD, SPTSSB, ATP4A, LYPD6B, CHRM3, MUC17, C1orf116, MZB1, CMTM4, CLDN3, RASSF6, COL1A2, SPP1, AHNAK2, TRIM50, GCNT1, DSC2, SPINK1, FOXA1, PGC, AQP4, KLK11, SULF1, SORBS2, TMPRSS2, DEPP1, ANXA10, ALDH3A1, PLAAT2, THY1, LEPR, FAM3B, PLA2G2A, SLC28A2, SLC26A9, HEYL, AKR7A3, DNER, CD79A, RNASE4, FCGBP, FAP, TESC, EPN3, BCAS1, TMT1A, HEPH, SCNN1B, SERPINE2, SMIM24, RNASE1, KLK6, THBS2, MAL, ADTRP, CEACAM5, ST6GALNAC1, TRNP1, PI3, KLF4, ATP4B, GC, UNC5CL, ITGA5, PRDM16, COL8A1, SOSTDC1, SFRP4, LIPF, BGN, COL18A1, RAP1GAP2, FOXQ1, MMP3, VSIG2, C6orf58, ESRRG, AGR2, SCGB2A1, UBE2I, RBM47, C9orf152, CA2, CAPN9, PTGS2, AKR1B10, COL1A1, CYP3A5, YME1L1, RAB27B, HOXB7, COL6A3, COL10A1, ADH1A, CYP2C18, TFF2, CXCL8, CTSL, SERPINE1, SULT1C2, LIFR, ARL14, THBS4, ARSD, SLC44A4, SST, ALDH6A1, ADH7, FBP2, CLDN1, ELAPOR1, AKR1C2, SULT2A1, TENT5C, AKR1C3

Column: 12920_2023_1720_MOESM1_ESM.xlsx-BP-geneID
Caption: Supplementary Material 1
Genes (33): PTGR1, GGT6, TESC, OSBPL7, FOXQ1, ADTRP, SOSTDC1, AKR1B10, CLDN1, KLF4, SULF1, TMPRSS2, SLC44A4, CTHRC1, SST, CLDN18, YME1L1, SLC12A2, SCNN1G, GATA5, AKR1C3, PPP1R1B, KCNE2, CXCL14, IRX3, COL18A1, MMP11, VSIG1, SULT2A1, FA2H, KLK6, AKR7A3, CAPN8

Column: 12920_2023_1720_MOESM1_ESM.xlsx-BP-Count
Caption: Supplementary Material 1
Genes (39): MMP11, PTGS2, PLLP, AKR7A3, PTGR1, FA2H, AKR1B10, SPP1, THY1, VSIG1, REG1A, COL18A1, SULT2A1, PMEPA1, TIMP1, KLF4, TMPRSS2, FOXC1, CLDN1, KCNE2, GSTA1, AKR1C3, HEYL, SCNN1B, SLC12A2, ATP4B, CYP3A5, THBS4, SCNN1G, ADH7, NQO1, SERPINE2, AKR1C2, SERPINE1, CLDN18, KLK6, SST, SLC44A4, TFF2

Column: 12920_2023_1720_MOESM1_ESM.xlsx-BP-Unnamed_4
Caption: Supplementary Material 1
Genes (51): HEYL, SCNN1A, NQO1, CYP2C18, GSTA1, CLDN1, TIMP1, GKN1, AKR1C4, NTN4, ATP4B, SOSTDC1, MMP3, AKR1C3, SLC12A2, LEPR, KCNJ16, BCAS1, KLK6, SLC7A8, SPINK1, AKR7A3, THBS4, SLC28A2, SCNN1B, ITGA5, GCNT2, KLF4, PI3, SULF1, SULT2A1, CYP3A5, SERPINE2, TFF1, SPP1, ADH1C, DGKD, CA2, AKR1C2, AGR2, COL5A2, PTGR1, ATP4A, SCNN1G, PGC, CTSL, CLDN3, FA2H, SERPINE1, PTGS2, FOXC1

Column: 12920_2023_1720_MOESM1_ESM.xlsx-BP-Unnamed_5
Caption: Supplementary Material 1
Genes (49): LEPR, GCNT2, AKR1C2, SCNN1B, THBS4, COL4A1, AKR7A3, SCNN1G, PRRX1, ATP4B, COL5A2, FAP, TIMP1, CLDN3, CYP2C18, CAPN9, MUC6, PIGR, RARRES1, SOSTDC1, NQO1, SPP1, REG3A, ADH1A, CA2, CLDN1, SST, PTGS2, FOXA2, COL1A2, HPGD, THBS2, SERPINE1, GSTA1, REG1A, CTSE, ALDH1A1, KLK6, SERPINE2, SPINK1, ALDH3A1, AKR1C4, SULF1, CYP3A5, SCNN1A, ADH7, ATP4A, PGC, AKR1C3

Column: 12920_2023_1720_MOESM1_ESM.xlsx-BP-Unnamed_6
Caption: Supplementary Material 1
Genes (43): AKR1C4, ATP4A, DSC2, CA2, ATP4B, AKR1C2, DGKD, MAL, CCKBR, KLF4, ADH1C, SCNN1B, PTGS2, NQO1, FOXA2, SFRP4, CXCL8, COL4A1, HOXB7, CST1, SPP1, FAP, CYP2C18, AKR1C3, COL1A1, ALDH1A1, CYP3A5, LEPR, SLC12A2, GSTA1, MYRF, CTSL, CLDN1, MMP11, HPGD, COL1A2, SCNN1G, REG3A, SERPINE1, CHRM3, RARRES1, TFF2, SCNN1A

Column: 12920_2023_1720_MOESM1_ESM.xlsx-BP-Unnamed_7
Caption: Supplementary Material 1
Genes (38): ADH1A, HPGD, CYP3A5, CLDN3, FAP, SCNN1G, AQP4, SCNN1B, DSC2, CTSL, CYP2C18, SERPINE2, ADH7, GSTA1, ALDH1A1, AKR1C2, COL1A2, NQO1, FOXA1, ATP4A, TFF1, AKR1C3, SST, CXCL8, ALDH3A1, KLK6, AKR1C4, REG1A, PTGS2, ATP4B, CA2, SERPINE1, LEPR, CCKBR, COL1A1, MMP3, MYRF, REG3A

Column: 12920_2023_1720_MOESM1_ESM.xlsx-BP-Unnamed_8
Caption: Supplementary Material 1
Genes (31): FOXA1, SCGB2A1, SPP1, SST, AADAC, SERPINE2, ADH1C, GCNT1, AKR1C2, ATP4A, ALDH3A1, FOXA2, CYP3A5, FOXC1, CDH3, GSTA1, SCNN1B, REG3A, CYP2C18, CTSE, SFRP4, ALDH1A1, ATP4B, AKR1C4, PI3, ADH7, COL1A1, CLDN3, GC, LGALS1, NQO1

Column: 12920_2023_1720_MOESM1_ESM.xlsx-BP-Unnamed_9
Caption: Supplementary Material 1
Genes (26): GSTA1, SCNN1G, ADH1A, REG3A, PGC, FOXC1, PI3, FOXA1, AADAC, ALDH3A1, CEACAM5, ATP4A, HPGD, SCNN1A, CA2, ADH1C, CDH3, CYP2C18, MYRF, AKR1C4, FAP, AKR1C2, COL5A2, SLC12A2, NQO1, SERPINE1

Column: 12920_2023_1720_MOESM1_ESM.xlsx-BP-Unnamed_10
Caption: Supplementary Material 1
Genes (22): CST1, CDH3, PTGS2, COL4A1, ESRRG, FOXC1, COL10A1, SERPINE1, CA9, FOXA2, COL1A2, MUC6, SERPINE2, AKR1C4, ALDH1A1, CYP3A5, ADH1A, BGN, CLDN3, CYP2C18, SCNN1B, NQO1

Column: 12920_2023_1720_MOESM1_ESM.xlsx-BP-Unnamed_11
Caption: Supplementary Material 1
Genes (17): CDH3, FAP, ADH7, PIGR, ITGA5, AKR1C2, COL1A1, SERPINE1, COL8A1, LEPR, AKR1C4, CA2, PTGS2, CYP2C18, ALDH1A1, CYP3A5, COL6A3

Column: 12920_2023_1720_MOESM1_ESM.xlsx-BP-Unnamed_12
Caption: Supplementary Material 1
Genes (13): COL5A2, ADH7, APOC1, MUC6, CYP2C18, CLDN3, CST1, CDH3, CHRM3, ADH1C, SCGB2A1, CTSL, FOXA2

Column: 12920_2023_1720_MOESM1_ESM.xlsx-BP-Unnamed_13
Caption: Supplementary Material 1
Genes (11): ADH7, ADH1C, COL6A3, CCKBR, FOXA1, COL1A1, GCNT2, ADH1A, COL4A1, AKR1C4, FAP

Column: 12920_2023_1720_MOESM1_ESM.xlsx-BP-Unnamed_14
Caption: Supplementary Material 1
Genes (9): ESRRG, CLDN3, CDH3, ALDH1A1, COL1A2, FOXC1, ADH1A, APOC1, CHRM3

Column: 12920_2023_1720_MOESM1_ESM.xlsx-BP-Unnamed_15
Caption: Supplementary Material 1
Genes (5): ADH7, CLDN3, AQP4, CA9, COL1A1

Column: 12920_2023_1720_MOESM1_ESM.xlsx-CC-geneID
Caption: Supplementary Material 1
Genes (9): SCNN1G, MUC17, VSIG1, PROM2, COL18A1, CTHRC1, THY1, COL8A1, COL5A2

Column: 12920_2023_1720_MOESM1_ESM.xlsx-CC-Count
Caption: Supplementary Material 1
Genes (14): SCNN1B, MUC6, NTN4, MUC17, COL5A2, CTHRC1, SLC12A2, TESC, PROM2, COL1A2, PDIA2, GKN2, COL18A1, SLC7A8

Column: 12920_2023_1720_MOESM1_ESM.xlsx-CC-Unnamed_5
Caption: Supplementary Material 1
Genes (13): MZB1, COL18A1, COL1A1, COL10A1, SLC7A8, SCNN1A, TIMP1, SLC26A9, MUC1, REG1A, S100P, PROM2, COL4A1

Column: 12920_2023_1720_MOESM1_ESM.xlsx-CC-Unnamed_6
Caption: Supplementary Material 1
Genes (12): CA9, COL8A1, COL1A2, MMP11, FOXA1, THBS4, NTN4, HEPH, TIMP1, SLC44A4, SLC7A8, SLC28A2

Column: 12920_2023_1720_MOESM1_ESM.xlsx-CC-Unnamed_7
Caption: Supplementary Material 1
Genes (11): COL1A1, SULF1, CLDN1, COL6A3, SLC7A8, THBS2, CA9, SPP1, THY1, HEPH, BGN

Column: 12920_2023_1720_MOESM1_ESM.xlsx-CC-Unnamed_8
Caption: Supplementary Material 1
Genes (7): SLC12A2, CLDN1, TIMP1, CA2, COL8A1, COL5A2, PTGS2

Column: 12920_2023_1720_MOESM1_ESM.xlsx-CC-Unnamed_9
Caption: Supplementary Material 1
Genes (7): SLC12A2, LEPR, COL4A1, THBS4, SORBS2, SCNN1A, LGALS1

Column: 12920_2023_1720_MOESM1_ESM.xlsx-CC-Unnamed_10
Caption: Supplementary Material 1
Genes (7): COL10A1, S100P, THBS2, THY1, COL1A2, KCNJ16, REG1A

Column: 12920_2023_1720_MOESM1_ESM.xlsx-CC-Unnamed_11
Caption: Supplementary Material 1
Genes (7): COL8A1, SERPINE2, SLC12A2, HPGD, REG1A, COL1A1, LEPR

Column: 12920_2023_1720_MOESM1_ESM.xlsx-CC-Unnamed_12
Caption: Supplementary Material 1
Genes (6): KCNJ16, CHRM3, SERPINE1, COL6A3, ITGA5, SCNN1G

Column: 12920_2023_1720_MOESM1_ESM.xlsx-CC-Unnamed_13
Caption: Supplementary Material 1
Genes (6): CEACAM5, HPGD, COL5A2, FAP, SCNN1B, LGALS1

Column: 12920_2023_1720_MOESM1_ESM.xlsx-CC-Unnamed_14
Caption: Supplementary Material 1
Genes (5): SCNN1A, CTSL, COL4A1, CA9, FAP

Column: 12920_2023_1720_MOESM1_ESM.xlsx-CC-Unnamed_15
Caption: Supplementary Material 1
Genes (5): RAB27B, CA2, CHRM3, COL1A2, COL10A1

Column: 12920_2023_1720_MOESM1_ESM.xlsx-CC-Unnamed_16
Caption: Supplementary Material 1
Genes (5): CEACAM5, AQP4, MUC1, COL1A1, COL8A1

Column: 12920_2023_1720_MOESM1_ESM.xlsx-MF-geneID
Caption: Supplementary Material 1
Genes (17): NTN4, PROM2, COL4A1, AKR1C3, ADH7, TIMP1, PMEPA1, AKR1B10, SPINK1, MUC17, CEMIP, COL18A1, SCNN1G, PTGR1, KLK11, REG1A, CAPN8

Column: 12920_2023_1720_MOESM1_ESM.xlsx-MF-Count
Caption: Supplementary Material 1
Genes (20): SPP1, AKR1C2, AKR7A3, AKR1C3, COL10A1, REG3A, ADH7, NQO1, ADH1C, OSBPL7, GSTA1, TMPRSS2, SCNN1G, CTHRC1, SPINK1, SULF1, COL1A2, SCNN1B, CAPN13, SERPINE2

Column: 12920_2023_1720_MOESM1_ESM.xlsx-MF-Unnamed_5
Caption: Supplementary Material 1
Genes (21): AKR1C2, PI3, KLK6, AKR1C3, THBS4, SCNN1A, ADH1A, CYP3A5, AKR1C4, PDIA2, KLK11, SCNN1B, ALDH6A1, ADH1C, LGALS1, COL1A1, PTGR1, COL18A1, COL8A1, RARRES1, CAPN9

Column: 12920_2023_1720_MOESM1_ESM.xlsx-MF-Unnamed_6
Caption: Supplementary Material 1
Genes (14): AKR1C4, AKR1C3, ADH1A, SCNN1A, GC, COL6A3, ADAM28, SERPINE2, CYP2C18, AKR1C2, SERPINE1, MMP11, BGN, THBS2

Column: 12920_2023_1720_MOESM1_ESM.xlsx-MF-Unnamed_7
Caption: Supplementary Material 1
Genes (13): APOC1, MMP3, HPGD, CAPN9, PI3, MUC6, AKR1C4, COL5A2, REG1A, ALDH3A1, LIPF, ESRRG, COL6A3

Column: 12920_2023_1720_MOESM1_ESM.xlsx-MF-Unnamed_8
Caption: Supplementary Material 1
Genes (10): YME1L1, AKR1C2, ALDH1A1, SERPINE2, ALDH3A1, COL4A1, HPGD, COL10A1, SERPINE1, FAP

Column: 12920_2023_1720_MOESM1_ESM.xlsx-MF-Unnamed_9
Caption: Supplementary Material 1
Genes (10): ADH7, AKR1C4, TMPRSS2, CST1, AADAC, COL1A2, REG3A, AKR1C2, MAL, COL8A1

Column: 12920_2023_1720_MOESM1_ESM.xlsx-MF-Unnamed_10
Caption: Supplementary Material 1
Genes (7): ALDH3A1, COL1A1, COL6A3, BGN, AKR1C4, CST1, KLK6

Column: 12920_2023_1720_MOESM1_ESM.xlsx-MF-Unnamed_11
Caption: Supplementary Material 1
Genes (5): COL6A3, ALDH3A1, ADH7, COL5A2, PGC

Column: 12920_2023_1720_MOESM1_ESM.xlsx-KEGG-Unnamed_8
Caption: Supplementary Material 1
Genes (9): CHRM3, COL6A3, CCKBR, ADH7, COL8A1, ALDH3A1, CYP3A5, ADH1C, ADH1A

Column: 12920_2023_1720_MOESM1_ESM.xlsx-KEGG-Unnamed_9
Caption: Supplementary Material 1
Genes (7): ADH1C, CYP2C18, COL6A3, ADH7, ADH1A, COL4A1, CA2

Column: 12920_2023_1720_MOESM1_ESM.xlsx-KEGG-Unnamed_10
Caption: Supplementary Material 1
Genes (5): COL1A2, ADH1A, ATP4B, COL5A2, ADH1C

Column: 12920_2023_1720_MOESM1_ESM.xlsx-KEGG-Unnamed_21
Caption: Supplementary Material 1
Genes (8): COL4A1, COL1A1, ITGA5, SPP1, COL6A3, COL1A2, THBS4, THBS2
